Paper: PMC3759649
Source: Rummagene, which extracts columns of genes from supplementary tables. Genes are given as human symbols even where the study used another organism, and not in the table's order.

Column: v1.xml-Table_2-Gene; v1.xml-Table_3-Gene
Genes (8): GATA3, SCD, LRRN3, IGFBP3, JPT1, IDS, TCF4, CRIP2
